Source: Rummagene, which extracts columns of genes from supplementary tables. Genes are given as human symbols even where the study used another organism, and not in the table's order.

Genes (100): ACSS1 NDST2 ASPDH FCF1 TP63 GALNT9 PRKAB2 RFLNB MCM5 TMEM70 IRF2BP2 TTC16 DAP3 PCDHA5 PHRF1 NMNAT3 MUC1 ROPN1L NMNAT2 BTG3 PLA2G12B ACSL5 NDST1 RNASE2 HOXD11 NPRL2 ACSL1 SEPTIN1 UBA3 SYN2 NOPCHAP1 TIAL1 RLN1 NDST4 RNASE7 RIMKLA ACSS3 OTX1 SULT1B1 RDM1 NADK PFKM FBXO10 RNASE8 CLASRP SLC30A5 NDST3 XPA MRPS11 PRKAG3 RBFA ISYNA1 SWSAP1 ATG7 FAM76A NADK2 CBFB TH AK9 CCNY FXYD3 MAGEB18 BSDC1 AHCYL1 CNOT1 PAICS LDLRAP1 ACSS2 MARCO TP73 NMNAT1 UBR2 TMEM143 ACSL6 SYN1 ERP29 IKZF5 MYO1D TFAP2A LYSMD2 SLC35C1 SULT1C3 ATP6V1D VEPH1 SYN3 FDXACB1 POLM CNNM2 METTL24 SULT1C4 PSME4 ATIC STEEP1 ZNF692 PRKAG1 CMPK1 ADCY1 PRKAG2 TEX35 PLPPR5
Column: 41416_2023_2196_MOESM1_ESM.docx-1-Protein_name
Caption: panel of lung cancer cell lines based on the status of EGFR mutations (Table **S1**)  Supplemental information

Genes (99): CYP3A5 RFESD PRKAG2 TBXAS1 TMED3 MAN2A2 CYP4F22 CCNY CYP4F3 PDRG1 CYP3A4 TH PATJ CYP3A7 POLR1E TWIST1 PRAMEF5 CYP2D6 RHBDD2 CYP4A11 CYP2B6 ANAPC11 CYP2E1 KHDC1L PAICS CYP4A22 CYP4F2 OR5C1 CYP1A1 CYP4F8 CD101 PRAMEF6 MUC1 CYP3A43 EEF2KMT CYP2C9 SYNPO COLQ PCDHA5 CYP24A1 CYP4X1 CYP21A2 TP63 MCM5 FAM163A PTGIS CHRM5 CYP2U1 RDM1 CYP1A2 CYP2J2 CYP2C8 CYP46A1 CYP39A1 CYP4F11 CYP7B1 CYP4F12 CYP17A1 CHRM1 FXYD3 CYP2R1 CYP27A1 CYP19A1 MRPS11 CYP2S1 CYP11A1 CYP4V2 CYP2C18 GPR162 MYO1D OR2Z1 RBFA LYSMD2 CYP2A13 RNF144A ATIC CHRM3 CYP2A6 KHK CYP1B1 CYP4Z1 ATP6V1D CYP4B1 CNNM2 CYP2A7 POLDIP3 SLC35C1 CYP2W1 TMEM70 PSME4 CYP20A1 CYP2C19 MBD5 CYP26B1 TP73 ADK CYP2F1 NPRL2 SEPTIN1
Column: 41416_2023_2196_MOESM1_ESM.docx-2-Protein_name
Caption: panel of lung cancer cell lines based on the status of EGFR mutations (Table **S1**)  Supplemental information

Genes (16): PRKAG3 PRKAG2 FXYD3 PRKAG1 RBFA PSME4 TMEM70 SLC35C1 ATIC ATP6V1D PAICS PCDHA5 MUC1 MCM5 LYSMD2 IKZF5
Column: 41416_2023_2196_MOESM1_ESM.docx-3-Correlated_to_ADSL
Caption: panel of lung cancer cell lines based on the status of EGFR mutations (Table **S1**)  Supplemental information

Genes (502): LSAMP GPR25 VILL IL20RB NXPE1 GPR3 PDGFRA KLHL3 KMT5C THPO ASB2 CRHR2 IMPG2 DYRK4 PDZK1 MSH4 RHBDL1 PHEX ST8SIA5 DDIT4 TIGD5 OSGIN1 UFSP1 COL3A1 DRP2 NABP1 SFTPA2 TAS2R5 FUT2 WDR86 C1QTNF9B RHOV METTL18 MROH2A FSCN2 BCAN TEX35 ZNF70 SOCS2 EXOC3L2 SNTB1 PLPPR3 PHF23 KCNH3 NKX2-8 SLC16A4 NHLRC1 SPATC1 GABRR2 GPR82 DEPP1 ADCY5 OR5K2 MGAM2 CNMD ADAMTSL4 HARBI1 NKAPL PRSS37 FAM229A NR4A3 NUDT17 TSSK4 CCDC39 GARIN1A RASGRP3 TMEM79 PYCARD CFAP70 CSRP2 CSRNP3 ZNF764 CLDN5 THBS2 CCDC9B KCND3 FNDC7 ADGRA2 NTN3 RGS16 H3C13 GRTP1 KIAA1755 STKLD1 CD274 THY1 PDZD2 ZC3H6 GADD45A MGAM ARRDC4 RAPSN TENT5B ZIC5 TNMD PEX5L LGR6 CBARP PPP1R3D ARL14 NFE2L3 PHLDA1 SPARCL1 DMBT1 PIK3CD ACR PYGM RGMA APOE SOCS1 TRIM31 ABCG8 CLEC5A CHAC1 MIA DCAF4L1 ZNF48 ZBTB32 TNFAIP3 C6orf141 ZFP36L2 PLK2 HAS2 DNAAF1 P2RY4 CCDC200 ST20-MTHFS CLEC20A HGFAC DDIT3 JAM2 EXTL1 SYN3 CASS4 RNF183 TSC22D3 SIM2 ITIH2 SHISAL1 CDKL4 NAIP PLK5 NAALAD2 EDN1 SOX9 IL12RB2 LRRK2 BCL2 IRF1 SP5 MYO1A ADRB1 MCMDC2 BORCS6 BIRC3 TMEM236 FSD2 FAP LCMT2 RUNDC3A NECTIN4 CCDC17 SGK1 MAGEA8 CACNG8 SOWAHC MAP3K19 CNTN2 ZBTB43 GNAL SLC9A2 MYRF CYP26C1 THEMIS MCC LCT BDNF KIF26B KCNS1 ZNF319 FRAT1 KCNAB1 UPK1A ZNF469 RHOB FAM43A NLRP9 RNASE1 FOXA2 SFTPA1 SESN2 CD83 CALB1 HSPA6 SLC22A1 HTRA4 CMKLR2 PSPN C8orf58 PECAM1 CD8A F3 ZFP36L1 ADAM21 PCF11 PDGFB IDI2 SPOCK2 LRRN4 FAM81B MAP2 SPRY1 HAS3 ZC3H12D IL12A CEBPB KLF11 LSM8 SSC5D PTCH1 PPP1R3C TEX29 ZNF696 PTGER3 ACAP1 C11orf42 POPDC2 ZNF629 RRH CLCN1 MUC20 CD200R1 ARL4D CCDC38 CSF2 RIMBP3 P2RX2 ACSM6 SPRY4 VEGFD ZFHX2 IER5L NFKBIE KCNA7 GUCA1B GRIN3A SMPD3 GRIA4 MASP2 CXCL8 CYREN RNF227 CLGN MOCS3 C7 PLEKHS1 ANKRD40CL DRC1 A2M CLDN1 CHRD OVGP1 PLSCR2 CA14 ZNF691 ARL10 PROX2 LDLRAD4 EDN2 FADD ZBTB34 HPS6 GPX2 IL11 ZSWIM3 LHFPL4 RUNDC3B SCG5 SIX1 MARCHF1 LENG9 LHX1 PTGER4 KLHDC7A ZNF547 FOXL1 ATP8A1 ZNF792 MSANTD1 TCAP FRAT2 SKIDA1 GJA4 NOSTRIN MMRN2 SLC26A8 PKD1L1 MFSD2A ASB4 C1orf162 SIGLEC15 TIMP3 KCNK12 ADRB2 ARR3 COXFA4L2 TAS2R4 CLEC18A IER2 ZBED8 FJX1 THSD1 NLRC3 TTC34 ZKSCAN7 STIMATE-MUSTN1 EFCAB12 PLK3 CD160 ZFP92 PLEKHG4B PTPN22 SFTPB TLR3 ITGB1BP2 CD226 JRKL KLRG2 CLEC18B IFI27 COL1A2 CMYA5 AMZ1 IER3 AMIGO2 TTC23L PLET1 SUSD5 SPX SPMIP3 PTPRO FBN1 MAPK10 SLC10A5 BTLA PLA2G10 MEIOC KLF4 C2orf66 DLX3 MRC1 CIMAP1A HAPLN2 PHETA2 PKD1L3 LUM HIC1 ACTL10 KCNJ18 CEL RRAD PCDH19 SH3TC1 KRTAP2-3 BAMBI TG PIK3IP1 ZNF572 THRSP GPLD1 G0S2 GCNA DDX28 NUTM1 PGR PNLDC1 IQCC ZNF697 GZMM AMY2B TSPYL6 OR9A4 HS3ST1 RAB7B TMEM81 TCF7L1 RFTN2 MYO1F COLEC11 ANKRD33 SLIT1 TRAF1 GCSAM CCNE2 GATA6 VIL1 SOX21 CAMK4 FPR3 GCNT3 GNRH1 GVQW3 ANKDD1B RAB40AL KCNB1 CTSK SPON1 TRIM74 CISH BIN2 KIF25 DUSP4 PPP1R10 RNF225 SOCS3 ZBTB3 COL6A3 NAGS SMIM5 IGIP SYT15 PALMD ATOH8 ADAM22 COL20A1 SLC6A4 TNK1 MYOZ3 RNF222 KCNJ12 TRIB1 DOK6 NOG FCN3 TRIM46 NECAB1 MCIDAS IL24 PDE11A CYP26A1 MAP6 YPEL1 IL3RA CCDC62 FCER1G DKK1 SLC25A18 SPATA31G1 PCDH12 TBR1 BNIPL UCN CCDC71L ZNF114 KRABD3 ENC1 LRIT3 SLCO2B1 ZNF324B DUSP6 TNFSF15 VANGL2 VWF C1orf74 KCNH7 NFKBID C19orf18 BCL6B MOB3C DIO3 HEXIM2 SPIN2A FUT1 ANGPTL4 GALNTL6 ADAM20 ZSWIM4 TMEM269 CCL2 LGR5 GLIS1 MPP3 TUBA4B CLDN14 CEBPD FBLL1 GJA3 TTLL7 ADAMTS15 SLC6A13 ALDOB CD163 TYRP1 MAFF CLEC18C TP53AIP1 USP27X RASGEF1B KCNK5 DUSP2 DSEL HCLS1
Column: 41416_2023_2196_MOESM1_ESM.docx-4-Gene_name
Caption: panel of lung cancer cell lines based on the status of EGFR mutations (Table **S1**)  Supplemental information

Genes (34): IL6 SOCS3 IFNAR2 CSH1 IFNLR1 MYC EGFR PIK3CD SOCS1 IL24 IL22RA1 IL4R LIF CSH2 JAK2 JAK3 IL7R CSF2 IL11 MCL1 CSF3 SOCS2 IL27RA BCL2L1 IL17D IL12A CISH BCL2 IL5 CCND1 EPOR PDGFA PDGFB PIK3R1
Column: 41416_2023_2196_MOESM1_ESM.docx-7-Symbol
Caption: panel of lung cancer cell lines based on the status of EGFR mutations (Table **S1**)  Supplemental information

Paper: PMC10133251
